Paper: PMC8185938
Source: Rummagene, which extracts columns of genes from supplementary tables. Genes are given as human symbols even where the study used another organism, and not in the table's order.

Column: 12885_2021_8427_MOESM1_ESM.docx-0-AKT1
Caption: Additional file 1
Genes (9): BRAF, EGFR, ERBB2, FGFR1, FGFR2, HRAS, KIT, KRAS, MET

Column: 12885_2021_8427_MOESM1_ESM.docx-0-NRAS
Caption: Additional file 1
Genes (8): ALK, PDGFRA, PIK3CA, RET, ROS1, SF3B1, SMO, TSC1

Column: 12885_2021_8427_MOESM1_ESM.docx-0-CDA
Caption: Additional file 1
Genes (9): CYP19A1, CYP2C19, CYP2C8, CYP2C9, CYP2D6, DHFR, DPYD, ERCC1, ERCC2

Column: 12885_2021_8427_MOESM1_ESM.docx-0-GSTP1
Caption: Additional file 1
Genes (8): GGH, MTHFR, NF1, NQO1, RRM1, SLC19A1, UGT1A1, XRCC1
